Paper: PMC11304319
Source: Rummagene, which extracts columns of genes from supplementary tables. Genes are given as human symbols even where the study used another organism, and not in the table's order.

Column: ADVS-11-2308556-s001.docx-0-NPHS1
Genes (8): CDH1, ITGA3, MAFB, MAGI2, MYH9, OLFM3, PECAM1, WT1

Column: ADVS-11-2308556-s001.docx-2-gDNA_primer
Genes (13): ANGPT1, CD2AP, COL4A3, COL4A4, ITGA3, MAGI2, MYH9, NPHS1, NPHS2, OLFM3, PLCE1, SULF1, WT1
